Paper: PMC10761445
Source: Rummagene, which extracts columns of genes from supplementary tables. Genes are given as human symbols even where the study used another organism, and not in the table's order.

Column: 13346_2023_Article_1407.nxml--Formulation_code
Caption: size, PDI, and ζ-potential of the coated TAN-NLCs would be demonstrated later in Table **1**  Effect of addition of different chitosan (CS) concentrations and different CS: TAN-NLCs ratios on the colloidal properties of different prepared CS-TAN-NLCsF1F2F3F4F5F6F7F8F9F10
Genes (8): ATP5PF, F10, F2, F3, F5, F7, F8, F9
